Gene lists read by software from the paper's tables and supplementary files (Rummagene). Names were converted to human gene symbols, whatever the organism studied; row order is not kept.

Genes (19): WIPI2, CAPN2, CAPNS1, ARSB, ARSA, ATF6, ATG2B, ATG16L2, ATG3, CCL2, ATF4, ARNT, ATG16L1, ATG2A, CASP1, ATG10, CASP8, APOL1, ATG12
Column: peerj-14-20707-s004.docx-0-AMBRA1

Genes (18): DLC1, CXCR4, DNAJB1, EDEM1, DAPK2, DIRAS3, CTSD, DNAJB9, CTSL, DDIT3, DRAM1, WDFY3, GNAI3, GOPC, DAPK1, GRID1, RACK1, CX3CL1
Column: peerj-14-20707-s004.docx-0-CTSB

Genes (19): CLN3, RAB5A, NAMPT, MAPK9, ZFYVE1, MAPK3, CHMP4B, NAF1, RB1, MYC, RAB24, MAPK8, MLST8, MTMR14, MAPK8IP1, MBTPS2, RAB33B, MTOR, RAF1
Column: peerj-14-20707-s004.docx-0-CHMP2B

Genes (19): HSPA5, ITGB4, HSPB8, IL24, HSP90AB1, IKBKB, ITGA3, WDR45, IKBKE, ITGB1, TSC2, IRGM, ITGA6, TUSC1, TP63, IFNG, TP53INP2, HSPA8, TP53
Column: peerj-14-20707-s004.docx-0-HIF1A

Genes (17): CALCOCO2, BNIP3, BNIP3L, CAPN1, WIPI1, CANX, CD46, BIRC6, BID, CAPN10, ATG101, BNIP1, CFLAR, CCR2, BIRC5, CDKN1A, CAMKK2
Column: peerj-14-20707-s004.docx-0-BECN1

Genes (12): GAA, GRID1, FOXO1, GABARAPL1, VEGFA, GABARAP, FOXO3, HGS, FOS, GABARAPL2, GAPDH, GRID2
Column: peerj-14-20707-s004.docx-0-FKBP1B

Genes (18): PRKCD, RPTOR, WDR45B, PPP1R15A, RB1CC1, PEX3, PTK6, PTEN, RAB1A, RAB11A, PRKAB1, PRKCQ, PINK1, PIK3R4, RELA, PIK3C3, RGS19, PRKAR1A
Column: peerj-14-20707-s004.docx-0-PEX14

Genes (18): VAMP7, SQSTM1, ULK3, ST13, VAMP3, SH3GLB1, SIRT2, TNFSF10, VMP1, SPHK1, ULK2, TM9SF1, SPNS1, TMEM74, STK11, TBK1, ULK1, SIRT1
Column: peerj-14-20707-s004.docx-0-SESN2

Genes (18): CASP3, BAG3, ATG5, BCL2L1, BAG1, BAX, ATG4B, BCL2, ATG9B, BAK1, ATG4C, CDKN2A, CASP4, ATG9A, ATIC, CDKN1B, ATG7, ATG4D
Column: peerj-14-20707-s004.docx-0-ATG4A

Genes (18): FADD, EIF2AK2, SUPT20H, EIF2S1, ERN1, HDAC1, EIF2AK3, EIF4EBP1, EGFR, HDAC6, EIF4G1, ERBB2, RACK1, GOPC, ERO1A, EEF2K, FKBP1A, FAS
Column: peerj-14-20707-s004.docx-0-EEF2

Genes (18): PRKN, RAC1, NFE2L2, PELP1, PARP1, NFKB1, NCKAP1, NPC1, NRG2, P4HB, RAB7A, NRG3, PEA15, RPS6KB1, NKX2-3, NLRC4, NRG1, RHEB
Column: peerj-14-20707-s004.docx-0-NBR1

Genes (18): USP10, SAR1A, MAP1LC3C, ATG13, TSC1, KIF5B, TP73, MAP2K7, KLHL24, MAP1LC3A, UVRAG, LAMP2, MAP1LC3B, ATG14, SERPINA1, LAMP1, MAPK1, RUBCN
Column: peerj-14-20707-s004.docx-0-ITPR1

Genes (314): TP53, GSN, TNF, UBQLN4, RAB5A, PIM2, TLR4, HNRNPM, NUPR1, TMEM59, GRN, ATG4C, ATG3, ALS2, TUBA4A, RNF186, IL6R, PIK3R4, TARDBP, EIF2AK2, GABARAP, PHB1, HNRNPA3, PIK3C3, ATG4B, ATG16L1, ENDOG, MLST8, GAA, ATG13, TAX1BP1, EPG5, RASA2, HNRNPD, NOD2, HMOX1, ATP1A1, USP13, PRKN, ATG2B, HNRNPA1, ATG14, USP30, FYCO1, VAMP8, RAB14, HSPA8, TBC1D14, CPT2, MCL1, SRC, TTR, PIK3CA, MTCL2, TRAPPC4, RNF216, LRPPRC, PRKAB1, CSNK1A1, UVRAG, HSPA9, HDAC1, SNCA, MAGEA6, HTT, MFN2, MAP1LC3B2, HSPA1A, RUBCNL, HSPB8, CTSB, GSK3B, NRBF2, NBR1, SETX, EGFR, GBA1, ATG2A, KRAS, FUS, SPG11, MCOLN1, TRIM65, NFE2L2, PARK7, ATG10, BNIP3L, ELAPOR2, TRIM27, APP, RPTOR, SLC3A2, NOD1, SIGMAR1, RAB39B, SMAD1, MMP14, DNM2, EPHA3, LGALS8, PRNP, BECN2, APOE, WDR45B, SMCR8, ATP13A2, NFKB1, ATG9A, FMR1, SH3GLB1, IRGM, SIRT1, IL6, TFEB, TUG1, PCNA, TGM2, UBC, STK11, HSP90AA1, GFAP, DNMT1, DEPTOR, EVA1A, CHUK, SNX4, CKAP4, UPF1, GBP1, LRRK2, RPS6KB1, PSEN1, RNASEL, MLKL, ULK3, NOP56, SIRT2, C9orf72, TRAF3, ATG101, BCL2L1, MTOR, ATG5, MTMR8, DAP, MALT1, UBE3C, ATG7, MFF, TMBIM6, SQSTM1, RNF41, STX17, ARG2, DCTN1, PI4KB, HMGB1, CISD2, TBK1, RUBCN, FLCN, NUP205, VMP1, TLR3, STING1, SPATA33, AKT1, TIA1, FOXO1, FOXK1, CALCOCO2, EI24, SCFD1, ATG4A, MAPK1, KEAP1, STK3, CHMP2B, ANXA2, LAMP3, HNRNPA2B1, PINK1, ATXN3, TSC2, NUP62, ATP6V1B2, TBC1D5, DEPP1, CTSD, MAPK8, ATM, PFN1, TP53INP2, ITGA5, VAPB, MTMR14, UBQLN2, CCT2, DYNC1LI2, TOMM22, TOMM40, PRKAA2, ATG12, RB1CC1, VEGFA, RAB8A, RAB1A, HNRNPU, PTEN, OPTN, ULK2, BAX, IL1B, SFPQ, MAP1LC3C, IL17A, MAP1LC3A, VPS39, PPP1R15A, NLRP6, SETD2, FIG4, CDKN2A, HSPA5, PLK1, TUFM, ZKSCAN3, HDAC6, ATG16L2, VIM, BMI1, CASP3, TECPR1, LAMP1, EWSR1, ANXA7, ULK1, ATP6V1G1, GNE, AURKA, HIF1A, TRIM22, MAPK14, TP53INP1, PSMD4, PARP1, MAPT, YWHAH, ATG4D, RAC1, GOPC, WIPI2, STAT3, BHLHE40, TCP1, WWOX, VCP, DAPK1, ELAPOR1, MATR3, SOD1, BECN1, HDAC10, TRAP1, WIPI1, MAP1LC3B, TUBA8, UBQLN1, CASP8, TGFB1, BMF, DRAM2, SNX30, TRIM5, GOLGA2, FLNA, BCL2, BAG3, DRAM1, TMEM208, XRCC5, GABARAPL2, LAMP2, TRIM21, GABARAPL1, PEA15, ASAH1, SYT11, SHOC2, TUBB, AMBRA1, TRIM32, HNRNPH1, TECPR2, WDR41, FOXO3, PRKAA1, USP10, FBXW7, LAMTOR3, ATG9B, SIDT2, NPC1, MYC, BNIP3, TRAF6, WDFY3, KIF25, WDR45, NLRP3, IFNG, ACIN1, DAPK3, RAB7A
Column: peerj-14-20707-s004.docx-1-VMA21

Genes (303): TBC1D10A, PSMD1, DERL1, TTC5, VAMP3, ALG1, DACT1, TRMT10C, CLN6, USP24, KPNA6, CUL5, PGR, WDR36, POLR1C, ERGIC3, MESD, AIMP2, HSPBP1, MCAM, MRPL3, EPB41L2, CDK16, HSPE1, CDK9, TRRAP, BMS1, DRG1, HSBP1, UBA5, UFC1, LRG1, TAFAZZIN, SENP3, ARPC4, TLN1, PKP1, HNRNPDL, NCAPD2, RNF115, MDC1, USP35, ALK, IQGAP1, CLN5, KAT2A, RPL31, ARF4, ATAD3A, ABCB1, APBB1, LANCL2, RBM34, MDH1, OXSR1, CYB5A, FLII, APC, SACM1L, CD82, EXOC2, PHLPP1, IVNS1ABP, XDH, SUMF2, HES1, PARN, H2BC21, KDM3B, SCN5A, CD63, HERC5, NGF, DSG1, PRRC2B, VPS13C, KARS1, OGDH, CAPZB, ULK4, SORBS3, ARAF, TRIR, PELO, EIF2B1, MYLK, WDR12, SMC2, POLR2C, SLTM, RPS6KA1, FYN, BDNF, FIZ1, AAAS, TLR7, PDIA2, PHLDA2, MTCL1, PLOD1, DNAJC9, BAG6, DHX36, PPP2R2B, TTK, PDCD6, TIPE2, VANGL1, DDX39B, SLC1A4, RAB11FIP5, MAP1A, IFITM1, SDC2, COPS5, PDGFA, ARRB1, SLC38A2, NHP2, KLF5, CSRP2, FANCC, DNAJB11, MISP, BCAR1, ARL1, RIF1, CAMK2A, MTM1, RAB29, PCK2, KRT19, TRIM7, SEC24A, TRAPPC13, PGRMC1, PHF5A, WDR74, MAP7, ATP13A1, ARF3, MED17, CDC42, PPP3CA, YOD1, CHAF1A, KDM2B, CARM1, GLIPR2, SNX6, TGFB2, ZNF787, CAMK2D, NLE1, HSPA6, SEC13, SMARCC2, TRIM49, FAM131B, RHOA, IL12B, ABCF1, CC2D1A, CSTF3, FOXE3, VPS4B, BCR, ABLIM1, PIK3R3, NSUN4, MAP3K14, BLMH, MGST1, CYB5R3, ADSL, ZC3H15, MLH1, TPT1, TOR1AIP1, CBL, FBXL3, GLI1, DHX16, NDUFV1, STRN, NF1, AP4M1, TBC1D7-LOC100130357, CDK2, LATS2, PTPN13, DKC1, SYK, ARPC2, PRDX6, FBXO21, PEBP1, NR1H3, DDX23, PIP5K1C, AGR2, SYT1, EPS15, SMARCA5, SLC25A4, IKBIP, KLHL9, GATAD2A, LYZ, HCRTR1, RPS27L, HCFC1, CALCOCO1, AMOT, ARF1, ADRB2, SLC25A22, EIF2B2, TARS1, NUDCD3, ATP7B, ERCC2, ECSIT, PLA2G4A, H2AZ2, OTUB1, TCOF1, EMC6, MOGS, RPL37, PFKL, ATF3, BAP1, ABCA1, DNAJC3, DNAJC10, CUL2, EPPK1, APEH, MDN1, UGDH, CS, ACSL3, ALCAM, PGM1, PCID2, NDUFS7, UNC45A, CYP2E1, CEP170, LIMA1, EXOSC1, PCNP, PMEPA1, CLDN5, SLC1A3, GFER, LDLR, USP32, ACADM, BUB3, CSTA, SPECC1L, CD46, CTPS1, HK1, CYFIP1, HPSE, TBC1D2, STOM, PLK3, PEX3, LSG1, SLC27A4, VTCN1, TMX1, AMFR, UBE2L6, HBS1L, C1QTNF9, PRPF4, TRAPPC6B, SHC1, RRP1B, TNNI3, P3H1, RUSC1, LZTR1, ASCC3, ESYT2, PUF60, CHD6, SPCS2, UBA3, HARS1, ANKZF1, CCND3, GRP, HIPK3, IFIH1, TMIGD2, WDR43, MRPS23
Column: peerj-14-20707-s004.docx-1-RECQL

Genes (302): ATP6V1E1, SPTLC1, SEC31A, GDF15, KDR, REEP1, HSD17B12, RPS15A, CHMP4C, RAB25, KRT18, NSF, PIK3CD, TBC1D15, DDOST, IL2RA, GZMB, BICD2, INHBA, RTCB, SEC11A, SYNCRIP, UFL1, PANX1, HMGB2, UNC5B, MYO1C, STBD1, TLR2, FXR1, HADHA, SLC25A11, UBE2I, RPL28, FTH1, DIDO1, MYBBP1A, RPA3, TRIM59, SHH, CLDN1, MCM7, ATP6AP2, HACD3, ATXN7, URI1, GNL3, EPHA2, ATP5F1B, RPL19, EMD, APAF1, TOMM5, TEX264, RAB27A, DNAJB1, TSPO, CLDN2, IGF2R, PLEKHF1, EPM2A, SAFB2, ZMPSTE24, UBTF, DDX17, PSMC3, ITGB2, RAB17, HIPK2, TNFRSF11A, MYOF, STYK1, NFATC1, CHCHD3, SPOP, RPF2, KAT8, TAB3, LRRC59, MPG, PPP3CB, TNFAIP8, RPS10, PRPF8, PTPN11, IGFBP5, MOAP1, ERP44, RPL23A, VAMP7, PSMD3, PSMC6, FLT3, MAPK10, TNFRSF1B, FERMT2, RPL7A, NUAK2, GLA, SCAF4, XRCC6, CAD, MTERF3, GSDMD, MYOC, DSC1, CD40LG, PRMT5, LBR, RAB6B, WDR3, MTA2, EXOC8, TP73, PSAP, RUVBL2, KDM1A, SIRT5, DHX9, FKBP4, TTN, RPA1, RPS17, CDK5, FBP1, RAB3GAP2, HERC1, AHR, TXNIP, SKP2, SLK, RASSF5, TUBB2B, MKI67, ACTN1, EPHB4, CXCL1, ROS1, CCT5, HGF, HPRT1, FBXO7, NUFIP2, ATXN2L, FAU, ALDH7A1, COL10A1, RPS23, CHMP4A, EIF3F, CCR5, RPS13, ARL13B, BIRC7, JAK1, ETFA, PSMB9, DCAF12, PAICS, SFXN1, NKX2-3, TRIB3, CCND1, TRIM25, STX6, SLC2A8, COPB2, GRB2, RPS16, BCL10, MT2A, IL23A, PDHB, ORMDL3, KCMF1, PDIA6, TNFSF12, FAT1, RPLP2, HNRNPH2, PRKCD, RRBP1, TUBB4A, CASP2, FGF21, RBMX, GEMIN4, ADIPOQ, HDAC11, IMPA1, GANAB, HEATR1, HNRNPC, POP1, TERT, AGPS, CHMP6, SNAP23, CTSK, SND1, CCAR1, RAB5B, IGF2BP2, DDX6, CKB, SLC25A13, ADAM12, CDC37, IMPDH2, GPR137B, ZDHHC12, LAMTOR5, ACP1, STRIP1, DNAJA1, CLTA, CTF1, MTHFD1, LYPLA1, CUL4A, PCBP1, GNB2, TIAL1, CALR, HLA-DRB4, NDRG2, MRPS2, ALYREF, PYCARD, BMP2, AZI2, SERPINE1, EPHA7, DDX1, SLC25A6, ALDH2, TUBB2A, RPS2, PCM1, SLC52A3, REST, PLD1, TICAM1, RRAS, IKBKG, SEC23A, SLC2A1, RPLP0, CALM1, RAB41, TRAF4, NUP93, NUDT21, TFG, SREBF1, FASN, CDIP1, MARCHF7, APOL1, TRADD, ZRANB1, RPS28, PROM1, TSPAN8, PPP2R1A, TAPBP, RPLP1, DHCR7, SPRED2, RPL7, SDHA, CHMP7, DFFA, BCLAF1, DDX21, FUNDC2, TMEM106B, STAM, NRAS, BRD4, YARS1, EIF2A, TRIM28, ESR1, NR1H4, IAPP, CREBBP, GPR137, PIP4K2A, SYNPO2, VRK2, RPS26, IGFBP3, TBC1D25, SLC37A4, TNFRSF12A, STK17B, SLC52A2, TRAPPC5, EEF1G, HAX1, DCP2
Column: peerj-14-20707-s004.docx-1-BIRC3

Genes (314): PPP2R5D, RCN3, RABGGTA, RAB40B, GRPEL1, RPP21, GLDC, BRF1, RFK, BORCS7, HAT1, EPHA8, RNMT, TOR1AIP2, DNAJB6, CDC27, NOL6, PSMD8, NDUFB9, CD9, DIS3, GMIP, MNDA, ALKBH7, ITGAE, RLF, ITGB8, BCL2L12, IBTK, NR1D1, MSH6, PRSS21, ZNF106, FUBP3, RNF103-CHMP3, ATP2A3, SMPD2, DHX33, ATP6V0B, HECTD1, ANK3, RAB37, CCDC22, SHARPIN, CNN2, ANGPTL8, AVL9, NCCRP1, PHLDA3, SMIM31, SCARB1, RPP14, LSM8, MIX23, FBXL20, MRPS18B, SNAP25, ARID1A, EIF1AD, APOO, IL20RB, ARRB2, FUBP1, ICAM4, TXLNA, PEX6, CORO1B, RSRC2, MYL12A, MARCHF5, PCLO, ARHGEF17, UBE3D, SNRPD3, GTF2B, BLOC1S2, TPI1, EIF3E, SRF, ITGB3BP, ALOX12B, STK11IP, ARMC6, LIG3, GNS, RAVER1, CCNH, MED11, DOCK1, TAF1B, TNFRSF10C, UBA7, TMEM209, PJVK, NIFK, POLR2L, RRP36, SLC39A4, TRIM31, NOP16, COMMD3, CLN8, UTP15, FBXO32, WDR82, CTDP1, ERO1A, ESD, POGLUT2, RBM15, UTP20, RAB3B, HMBOX1, PRMT6, POLR2A, BORCS8, WDR11, TF, CNPY2, SLC39A3, GIMAP5, ANK1, USP18, RAB4B, TRAF5, LYAR, ITGA10, P2RX6, KANSL3, SAR1B, ISOC2, CLPX, BRF2, ARPC5, CDH2, ELAVL4, PAK1IP1, RAP1B, NOM1, RAB6C, UROS, SRSF11, PIGR, APOLD1, LPAR5, H2AC21, EPHA6, DLAT, MAP4K2, NDUFAF4, RNF135, FABP6, IL9R, COMMD2, RAB3C, KCTD10, ARL2, MED28, NIP7, FDFT1, POLR1B, PLP2, ATP6V1D, WNK4, TGOLN2, LPL, QRICH1, ANKRD49, FIBCD1, CHRD, MYLIP, RAD50, RAB24, MED23, ZEB2, APLN, TBC1D16, GOSR2, ATRAID, TMEM97, ZFPL1, PITPNB, PIK3R6, STRIP2, AP3M1, TGM3, ITGAD, LSM7, SLC39A2, SYF2, ERCC3, ERVW-1, DDRGK1, FBXO28, ARIH1, CENATAC, SUPT4H1, SH3GL2, FOXE1, PRPF6, LMX1B, KLHL3, OTULIN, MED18, RAB20, RAB28, ENAH, UQCR10, SIDT1, RAB40AL, IL27RA, COL5A1, SESN3, RALGAPB, FBXO2, PALS2, ALOX5, ECE1, RARRES1, NELFE, MRPL33, OCRL, TFDP1, SYS1, MRPL17, ADGRA3, LMCD1, IDH3B, RSL24D1, MEPE, CCDC124, GCA, ARL8B, TCHP, MVB12B, CNOT12, MPST, NDRG4, TBC1D19, UBA2, WDR62, ATXN7L3, SAMHD1, SLC25A24, NBPF15, OCIAD2, PLBD2, EMB, CRBN, MXD1, TMOD3, KRT4, EDIL3, UBASH3B, LAMA5, CYP51A1, NOP10, DCTN2, CCL18, HERC3, DNAJB4, UXT, RAB3A, NDRG3, NKRF, VKORC1, LGMN, TAF7, XPO6, ORC4, ACAD11, NANS, ITGA11, RBFA, UBE2M, MED14, SEL1L, DDX52, BCS1L, SNRPF, NOL10, KMT2B, PXDN, COMMD3-BMI1, HACE1, DNLZ, FARSA, POP7, COLGALT1, RPL38, PDCL, MORF4L1, EPS8, TNKS2, NPAS2, ZNF160, MYH11, TELO2, VARS2, RAB22A, CTTN, SRSF10, PRPS1, CXCL14, DIP2B, NASP, KBTBD6, NOL3, ZNHIT1, GSTK1, PTPMT1, ARHGAP1, SWAP70, PDIA5
Column: peerj-14-20707-s004.docx-1-EPHB6

Genes (302): PSIP1, ABCA7, MCOLN3, PDCD4, TUBA1C, WDR24, SERPINF1, SMAD5, BST2, ERBB4, UBAP1, RAB8B, TRAPPC8, HK2, BSN, DYNLL2, RAB9A, S100A4, DNAJC7, KDM4B, VPS29, CDK1, VMA22, JAK2, PLIN3, CHEK1, CHEK2, TOMM70, NDRG1, NLRP1, EEF2K, LRRC25, TNFRSF10B, SMAD2, MYCBP2, RELA, CSNK2B, TUBA1A, OGT, BID, ROCK1, CASP1, PTPN22, WNT5A, TXN, APOB, ATP6V1C1, TUBB3, PPP1CA, IFT88, IPO8, DENND3, YBX1, DDX5, COPB1, EIF4G2, HSPD1, EZH2, COL1A1, PLEKHM2, EIF2AK4, SIRT3, PSMD2, JMY, PSMB8, ACE2, CCAR2, CCT7, PAWR, ITPR1, HDAC7, EIF5, PIR, BCL2L10, TBKBP1, ATP5F1A, TLK2, FOXK2, MYD88, HEXA, OLR1, ARHGEF28, VPS35, RIGI, SUPT20H, CREG1, VDAC3, RAB4A, RPS3, BIRC2, RAB10, AP2M1, BMPR2, PSMC4, USP14, PON3, PABPC1, DEPDC5, RRAGC, PGK1, FAF2, EIF4G1, BCAP31, CCT8, TRIM11, WDFY4, ATP2A2, BCAS3, ACER2, TNPO1, RIPK3, EIF4B, H2BC3, CAMKK2, ZC3H12A, ELAVL1, RETREG2, ITGA3, IL24, NEDD4, TBP, XPO1, FGGY, NR1D2, NR4A1, RBX1, TPM1, CHRM1, UBE2L3, BIK, SH3BGRL, SNRNP70, CHMP3, RAB5C, UBR4, TBC1D17, ARMC3, ACTB, NEFM, VAPA, PPP2CA, IRF1, RAB13, PLIN2, LAMTOR2, FNIP2, CTSL, PIK3C2A, HNRNPK, EIF2S1, SESN2, PFKP, TFRC, TIMM8A, MARS1, COPA, EIF5A, CSF1, SEC16A, EIF4A3, RRAGD, HDAC5, CHMP2A, IMMT, CLU, GRAMD1A, RPS4X, RAB38, ATP12A, MAVS, YY1, ACSS2, AR, EPHB2, NEK1, TNFSF11, CAPNS1, SLC35D3, SEC24C, CASP14, USP20, RNF213, PEX5, BMP4, SRCAP, KPNB1, RAB39A, RASIP1, STAT1, PLIN4, CCT3, MAP2K3, HDAC8, PRKAR1B, CANX, INS, TLR9, PIKFYVE, RAB35, FKBP8, ERBB2, PRKCI, PTBP1, SGPP1, LMNB2, MFSD8, MTDH, IL10, IFNL2, CCT6A, RICTOR, MYL6, TMPO, FLNC, TYROBP, TM9SF1, TP53BP2, TNFRSF1A, MFN1, MYH9, BMAL1, HMGA1, CASP4, PGAM5, NPRL2, PDPK1, MET, CCT4, BAK1, NPM1, LGALS1, BANF1, RAB21, ANXA1, DDB1, OFD1, EIF4EBP1, IARS1, KPNA2, EEF2, MAPK9, FN1, ITGB3, CUL3, CD5L, IGF1R, SLC25A3, DDIT3, ING1, RAB6A, VPS4A, LMNB1, VHL, DAXX, IKBKE, PTRH2, IL6ST, LARP1, USP22, RNF5, FNBP1L, RSL1D1, NCOA4, ABCE1, ISG15, TUBB6, SPHK1, SKP1, RAB2A, MITF, CLEC16A, HSP90B1, MAP2K1, PHGDH, KHDRBS1, TPCN2, HTRA2, RAB26, CLOCK, UBE2V1, CPTP, MAPK3, MTMR9, SBF1, RAN, SCD, CSNK2A2, MAP3K7, DPP6, DNAJA3, LDHB, ELP3, TMED10, PRKAB2, AVEN, LDHA, PPARA, SCOC, ANXA5, NUCLEOLIN, RMDN3, SS18L1
Column: peerj-14-20707-s004.docx-1-WNK1

Genes (304): TRPC6, LMO7, RPL30, WTAP, CCDC50, RILP, CSF3R, METAP2, PSMB1, PTPN12, CLDN6, UFM1, KXD1, MID1, DDX46, PFKFB4, H1-0, RPL39, DOCK2, PLS1, NUCB2, TRMT61B, ANP32A, CEP131, MYL9, MAGED1, MAP2, RPS15, USF1, NHERF2, AKAP8L, LTA4H, SIN3A, PNKD, PHLDA1, ADI1, FLG2, DCAF1, KMT2A, PLN, NIPBL, UBE2B, TAP1, UGGT1, TPM3, MRPL49, ECM1, AKAP11, MMAB, TPCN1, SART1, PABPN1, MOB4, MCM6, SLC2A4, MTX1, CT55, ASNS, SYVN1, PLSCR1, TAB1, LNPEP, HYPK, PPP6R3, TBC1D9B, P4HA1, OSGIN1, POLD2, SRI, NUCKS1, HDLBP, FOXP1, MUC5AC, SPATS2L, LRP6, SOCS5, ZFYVE16, TRMT1L, CMSS1, FSTL1, EEF1E1, TTI1, SNAI2, MED10, MAPKAPK3, EIF1AY, PRKD2, LDB3, ENG, VAMP2, MAP3K1, IL4R, HEXIM1, RBBP6, ABCB7, YEATS4, CLIC1, SRPK2, MRPL22, KRT83, KLRK1, TRA2A, IL15RA, EPHA4, TNFRSF6B, DDX27, MRPL4, STIM2, SLC39A14, PDE3A, H3-7, MED7, MPRIP, GTF2I, EBP, CCL5, PRF1, H1-5, HSPA13, TIPRL, RBM10, ENTREP3, MED6, LSM2, ARHGEF2, TTF2, BCCIP, COL3A1, NACA, ITGA2B, RCC1, PPP4C, SH3GLB2, NCLN, IL2RB, WRN, HP1BP3, MON1B, COPS3, RPS21, COPE, KISS1, TRAF1, SMN1, MELK, KRT9, PIP, TBL3, RASAL2, TRIP12, MECP2, GLTP, SF3A2, FZD4, SEC63, ARPC1A, TIMM44, ITGA4, SLC22A5, SAP18, ACTA1, WASHC2A, SDAD1, RORB, ZCCHC17, POLR1F, SNRPB2, MAP2K7, AP4E1, RDH13, UQCRFS1, DEF8, STK24, MLX, LRBA, LRP5, TMED9, ZWINT, CPSF3, SNAPIN, SF3B3, POFUT1, UROD, NRDC, CFAP20, CTU2, SGTA, BLZF1, GAN, RBM26, BZW1, NUP214, IL12RB2, BMP2K, RTF2, G6PD, AUP1, SNX1, PPAN, RELB, PIAS3, PRDM1, MED8, HLA-B, PFKM, PLCG1, TREM1, PSME1, TIMM50, IDH1, WT1, RBP1, NEK7, EPHB1, RFC1, ATP7A, GAB1, IPMK, BTF3, EIF4G3, RPL36A, PLAT, IL21, SNW1, ZC3HC1, NRF1, GSPT1, FCF1, DBNL, WASF1, SF3A1, SRP9, G3BP2, GHRL, NOP2, NPR1, SNCAIP, DSC3, COPS8, GIPC1, GOT2, ITGB1BP1, DNAJB12, CRYAB, KRIT1, SPECC1, NFKB2, PPAT, CAAP1, ATP6V0E1, OCLN, ATP1B1, PIP4K2B, CORO7, RRAS2, LYST, RCAN1, PRPF31, ZNF593, PTGES3, MLEC, TAF2, RPL26, RPIA, GALNT2, TRPC5, APRT, ALB, CLTCL1, UBE2T, LATS1, NOTCH2, SF1, UBXN1, NGFR, BORCS5, ALDH3A2, CCN2, PIEZO1, WWP1, SFN, RPL27A, XPO5, PEX14, ASF1A, ERAL1, FGF7, CUX1, USP28, GUSB, PADI4, CAPZA1, PAX5, ITGB6, CPOX, CTHRC1, NPEPPS, NISCH, RPL24, MCM4, BLOC1S1, PEG10, UTP18, UBAP2L
Column: peerj-14-20707-s004.docx-1-PVR

Paper: PMC12875250 (part 1 of 2)
